Paper: PMC9460972
Gene lists read by software from the paper's tables and supplementary files (Rummagene). Names were converted to human gene symbols, whatever the organism studied; row order is not kept.

Column: media-2.xlsx-replicated_proteins_delta_cr_fo-Unnamed_1; media-4.xlsx-Table_2-gene_name
Caption: 62 AKI-associated proteins were also significantly associated with maximal change in creatinine (P <0.05, **Supplementary Table 4**)
Genes (61): DSC2, FABP3, TNNT2, NPPB, TFF3, PIANP, TNFRSF1A, TFF2, STMN3, DLK2, DBI, PTH, ANGPT2, RNASE1, REG1A, CA3, CST5, EFNB1, LCN2, PXDN, SRL, GM2A, RNASE6, CPLX2, SELENOW, ATOX1, DNAJB12, REG3A, PRSS3, TNFRSF19, TTN, EFNB2, CRK, MXRA7, CD59, HDGF, NBL1, SPP1, EPHA2, ASGR1, MB, ROR2, SPINK7, CST3, PNLIPRP1, BOLA1, PRSS1, CTRB1, COL28A1, IGFLR1, PCDHGA10, APOF, TMED10, DDR2, ACVRL1, CHGB, TAGLN, CLPS, PRSS2, MYL3, SUMO2

Column: nihpp-2021.12.09.21267548v2.pdf-2-Unnamed_1
Genes (12): TNFRSF1A, REG1A, TFF2, FABP3, PXDN, TFF3, ATOX1, CRK, PRSS2, ANGPT2, RNASE1, REG3A

Column: nihpp-2021.12.09.21267548v2.pdf-3-PNLIPRP1
Genes (17): APOF, SUMO2, PRSS3, TAGLN, NBL1, DBI, GM2A, TMED10, CST5, CA3, CD59, IGFLR1, PRSS1, MYL3, EFNB2, COL28A1, ROR2

Column: nihpp-2021.12.09.21267548v2.pdf-4-TNNT2
Genes (16): TNFRSF19, CTRB1, BOLA1, EPHA2, EFNB1, ACVRL1, DSC2, PTH, CST3, NPPB, HDGF, MB, CHGB, PIANP, SPINK7, CPLX2

Column: nihpp-2021.12.09.21267548v2.pdf-5-RNASE6
Genes (13): ASGR1, CLPS, PCDHGA1, DDR2, DNAJB12, STMN3, SPP1, TTN, SRL, DLK2, LCN2, SELENOW, MXRA7

Column: media-3.xlsx-Supplementary_Table_3-Gene_Symbol
Caption: identified 413 proteins with higher plasma abundances and 30 proteins with lower plasma abundance (**Supplementary Table 3**)
Genes (437): DNAJB2, RETN, SEMA6C, CYRIB, CFD, OXT, APOF, DCLK1, UFC1, STX3, CTSA, PYY, POMC, TWF1, PCDHGA10, SCARF1, IL18, TNFRSF19, MYDGF, VPS26A, CDNF, TMED10, CST5, NELL2, PAFAH1B2, VIT, TEX29, APOC3, EDDM3A, NEGR1, LEMD1, CHRDL2, IGFBP2, PCOLCE, TSSC4, GM2A, MIA, MPZ, KRT1, PTH, PLAUR, EGFR, AMBP, NT5C, DDOST, EFNB2, BRSK2, FLRT2, JAM2, TNFRSF4, NAT1, STX1A, DSC2, UBQLN4, CCL15, FURIN, CPB1, CRIP2, CIRBP, CCN5, CLSTN3, GABARAP, SECTM1, TNFRSF21, CST1, GLRX, RAD23B, PEA15, VASN, MAP2K2, STX2, SHANK3, REG4, CD7, PRKAR1B, CD14, PRSS1, PPIC, SRL, ENDOU, EFNA4, BTN3A3, SERPINA7, PNLIPRP1, CNPY3, GMFG, NPDC1, SH3BGRL3, FABP1, CTRB1, PROC, CILP, FIS1, EFEMP1, COL28A1, CALB2, CCDC50, LRP10, EFNA5, SUMO3, RNASE1, GSTP1, EPHB1, GP5, EIF3G, UNC5B, CSRP3, LRP11, CEACAM8, ERLEC1, CD58, NAXE, PLEKHA7, CARD19, SPINK7, RELT, CD59, LYZ, DCTN2, FCRL5, NBL1, IL17RC, UNC5D, KRT20, LTBP4, COL18A1, YBX1, TEAD4, VEGFD, RBM3, HDGF, TNNI2, PRSS3, PPY, ADAMTS13, NSFL1C, SPINK1, ESAM, TMED2, IGFBP4, CST2, REG3A, LRP12, NECTIN2, SCARF2, NXT2, PENK, SERPINE2, LONP1, AMH, MB, SFN, COL15A1, MESD, MANSC1, CHGB, MMP7, CD55, INPP5E, ATOX1, MYL3, C1QTNF1, IDI1, CRK, ACTN2, EPHA2, NRXN3, PI3, GGA1, TREM1, BOLA1, SRA1, PI15, CCDC80, INA, SIRPB1, PTPN11, HTN3, PDLIM4, WFDC2, RBP5, SLITRK4, LAMC2, UNC5C, TSTD1, PCNP, VTI1B, DEFA5, ASB9, NUDT3, SMOC2, MCL1, MMP10, DNAJB12, ITIH2, CREB3L4, PPBP, PDCD5, HOPX, SDF2L1, ANGPT2, GCG, SLITRK1, FKBP7, TAX1BP3, TXNDC12, PPP1R1A, UBE2E1, PNP, STMN1, NXT1, MATN2, TRA2B, SPP1, JTB, EDA2R, STMN2, CA3, CST3, DNASE1L2, RANBP3, ATP5PF, STX7, CRABP2, SERPINC1, TXNDC5, AIF1L, KLHL13, HAMP, CCN1, ARHGEF2, ILF3, SUMF1, SRSF7, PCDHGC3, CD93, GLA, CPLX2, RGMA, DBI, IGFLR1, ALDH1A3, STMN3, SPON2, EPHB2, EPHB4, IDUA, CBFB, CANT1, CCL14, MYL7, THPO, UBQLN2, ASGR1, VEGFA, STAT5B, STX8, EIF1AD, SPARCL1, RBP7, DEFB4A, RGMB, SCG3, PIANP, NUDT9, SPINK2, PCDHAC2, PIR, AKR1B1, WFDC10A, TFF3, EPHB6, GHR, CHCHD10, EPHA5, RBP4, CXCL16, RNASE4, TMPO, ROR2, TWSG1, DEFB135, MAP1LC3B, GRN, MXRA7, LCN1, CAPG, MYOC, MSMB, RBFOX2, NPPB, ARHGAP36, ATP1B1, DLK1, LILRA5, APLP2, CALCB, DUT, CADM3, MAP1LC3A, PRSS2, ST3GAL6, PXDN, FAM3D, PTGDS, ART3, IL15RA, FABP3, PABPC3, CD300C, CLTA, PGLS, PGRMC1, SERPINF1, SLPI, GLP1R, CST4, GUCA2B, HAVCR1, G3BP1, SPARC, FABP4, IGSF8, OIT3, PET117, PARVA, SPINK4, FSTL3, NMB, CX3CL1, WFDC1, ACYP2, ACVRL1, SUMO2, RAD23A, SH3BGRL, VTI1A, DPY30, HSPB6, CNN1, CCK, MYL6B, CHRDL1, AZGP1, CADM2, GLIPR2, FADD, IDI2, GDF15, F3, SPINK14, AGR3, TNNT2, MYOM2, IGFBP6, DDR2, TMEFF1, HNRNPAB, CPLX1, BAMBI, SRSF6, HTRA2, TAF15, LCN2, SDSL, ANGPTL3, ZP4, S100A16, TNFRSF1B, ST8SIA4, PRSS22, AGRP, FAHD1, CLMP, SELENOW, RNASE6, TIMD4, TAC1, CHP1, C1GALT1C1, RARRES2, HDGFL3, TNFRSF1A, CSMD2, CD300A, CD46, TNRC6B, STC1, TREM2, CBR1, MAGI2, PCSK1N, OCRL, CST6, ARHGAP1, CALCOCO2, KRT5, ST13, TFF2, ITGB2, PCSK1, TTN, REG1B, CISD1, MAZ, GABARAPL1, EFNA2, SEZ6L, XG, DLL1, EFNB1, PFDN2, EWSR1, TESC, CLPS, TCEAL3, NDUFV2, ITSN1, DLK2, SNRPG, PCDHGA12, CLEC4G, PRKCSH, REG3G, ANP32B, GLRX2, TMX3, GAS1, TRAPPC3, STX12, HSPA1A, PSMB1, TAGLN, REG1A, SELENOM, NUDC, EGFLAM
